Paper: PMC4519243
Gene lists read by software from the paper's tables and supplementary files (Rummagene). Names were converted to human gene symbols, whatever the organism studied; row order is not kept.

Column: v1.xml-Table_1-Name
Genes (18): MAP4K1 MAP4K2 MAP4K3 MAP4K5 NRK OSR1 PAK1 PAK2 PAK3 PAK4 PAK5 PAK6 SLK STK10 STK25 STK39 TAOK2 TNIK

Column: v1.xml-Table_1-Other_names
Genes (11): MAP4K1 MAP4K4 MYO3A OXSR1 PAK2 PAK3 PAK5 STK10 STK24 STK25 STK3
